Paper: PMC6501018
Source: Rummagene, which extracts columns of genes from supplementary tables. Genes are given as human symbols even where the study used another organism, and not in the table's order.

Column: TCA-10-1111.nxml--Gene_symbol
Caption: protocol. The results of relative quantification were analyzed by comparison of 2−averageΔΔC T × **1**  Primers of real‐time PCR analysisCAMSAP1MRPL1GLSATPAF1ME 2FAM82BPDHA1ACADMABHD11HSD17B10UQCRC1DLDSAMM50COQ5MRPL39AK2BMIPEPAPOA1BPNDUFA5UQCRFS1MRPL38TIMM50FHCSNDUFS3ATP5JPHBAK2aLAP3CECR5DCI PROTEINCoproxALDH7A1PRDX3NDUFS2GPD2SOD2GAPDH
Genes (33): ABHD11, ACADM, ALDH7A1, ATP5PF, ATPAF1, CAMSAP1, COQ5, CS, DLD, FH, GAPDH, GLS, GPD2, HDHD5, HSD17B10, LAP3, MIPEP, MRPL1, MRPL38, MRPL39, NAXE, NDUFA5, NDUFS2, NDUFS3, PDHA1, PHB1, PRDX3, RMDN1, SAMM50, SOD2, TIMM50, UQCRC1, UQCRFS1
